Paper: PMC9086835
Source: Rummagene, which extracts columns of genes from supplementary tables. Genes are given as human symbols even where the study used another organism, and not in the table's order.

Column: OMCL2022-8693259.nxml--Interactor2
Caption: the other hand, potential mRNA targets of MALAT1 were predicted using the RNAINTER database (**Table 1**)  Potential targeted mRNA of MALAT1SMAD3MARCH7ZEB1TFZEB2SNAI2MMP9TP53PTBP3PIK3CBMYBL2MMP2MMP14MAPK8
Genes (14): MAPK8, MARCHF7, MMP14, MMP2, MMP9, MYBL2, PIK3CB, PTBP3, SMAD3, SNAI2, TF, TP53, ZEB1, ZEB2
